Gene lists read by software from the paper's tables and supplementary files (Rummagene). Names were converted to human gene symbols, whatever the organism studied; row order is not kept.

Genes (5): C2 C3 C4A C5 C6
Column: polymers-16-02294.nxml-Table_3-Rubber_Compound; polymers-16-02294.nxml-Table_4-Rubber_Compound

Paper: PMC11360059
